Gene lists read by software from the paper's tables and supplementary files (Rummagene). Names were converted to human gene symbols, whatever the organism studied; row order is not kept.

Genes (11): HPRT1, LDHB, LDHA, MPST, SLC5A1, GSS, G6PD, PFKFB1, SLC2A1, SLC7A11, PCK2
Column: molecules-30-02736.nxml-Table_1-Gene

Paper: PMC12251001
